Paper: PMC3702393
Source: Rummagene, which extracts columns of genes from supplementary tables. Genes are given as human symbols even where the study used another organism, and not in the table's order.

Column: 1479-5876-11-146.pdf-3-Gene; 1479-5876-11-146.nxml--Gene_name
Caption: marked alterations and were successfully identified by MS/MS between AIH and control sera (±over **1**)  Differentially expressed proteins identified by 2-DESAA2SAA1AFPC3GPX4FAHA2MIL17FGC
Genes (9): IL17F, A2M, GC, C3, SAA2, FAH, SAA1, GPX4, AFP
